Gene lists read by software from the paper's tables and supplementary files (Rummagene). Names were converted to human gene symbols, whatever the organism studied; row order is not kept.

Genes (781): A1CF, ABCB6, ABCB8, ABCG1, ABHD11, ACAA2, ACADS, ACADVL, ACBD4, ACO2, ACOT9, ACP6, ACSF3, ACSM1, ACSM5, ACY1, ADAM23, ADAMTS3, ADAMTS7, ADGRG3, ADIPOR2, ADTRP, AGO4, AGPAT2, AIFM2, AIG1, AK2, AKR1B1, AKT1S1, ALAD, ALAS1, ALAS2, ALB, ALCAM, ALDH2, ALDH4A1, ALDOA, ALG3, AMZ2, ANK3, ANKRD35, ANKRD55, ANKRD9, ANO10, ANO4, AP1S2, AP3M2, APC2, AQP7, ARHGAP22, ARHGEF19, ARMC7, ARMH1, ARSA, ARSJ, ASCC2, ASNS, ASTN1, ATP5F1A, ATP5F1B, ATP5MC3, AXIN2, AZGP1, B3GALT2, B3GALT6, B3GNT3, B3GNT7, B4GALNT3, B4GALT6, BAIAP2L1, BCAM, BCAT2, BCKDHA, BCL11B, BCL2L13, BEX5, BMP1, BMP3, BRK1, BSG, BTC, BTD, BTG3, C1S, C2CD2, C4BPA, CADM3, CADM4, CAPNS1, CASTOR1, CBFB, CCDC102B, CCDC166, CCDC197, CCDC74B, CCL21, CCND3, CCNP, CCT6A, CD24, CD274, CD302, CDC14A, CDC42SE1, CDC7, CDH11, CDH19, CDK16, CDK18, CDK2AP2, CDKN1B, CEBPE, CELSR1, CEND1, CFAP126, CFAP46, CGRRF1, CH25H, CHCHD10, CHST14, CIDEA, CIDEC, CIITA, CILP2, CISD1, CLDN1, CLDN15, CLDN19, CLDN20, CLIC2, CLPTM1, CLSTN3, CLTRN, CLUH, CMBL, CMTM5, CMTM7, CNOT8, COG7, COL4A2, COL5A3, COMT, COQ5, COQ7, CORO2B, COXFA4, CPNE6, CPT1B, CRELD1, CRY2, CRYAB, CRYZ, CSF2RB, CSGALNACT1, CSMD1, CSPG4, CTBP1, CTIF, CTNNAL1, CTSD, CXCL11, CYP17A1, DAZAP2, DBI, DCLK3, DDA1, DDX1, DEPDC7, DGAT1, DHODH, DHRS3, DLEC1, DLG3, DMAC2, DMTN, DNAJA1, DNAJA4, DNAJC27, DNAJC4, DNAJC9, DOLK, DPF1, DPP4, DPYSL4, DRP2, DUSP28, DYDC1, DYRK2, ECH1, ECI1, ECPAS, ECSIT, EDIL3, EEPD1, EFHD1, EFNA5, EHD2, ELF5, EMCN, EMILIN3, ENDOD1, ENTREP3, EPC2, EPHB2, EPHB4, EPHX1, EPN1, EPS8L2, ERBB3, ERGIC2, EVA1A, FABP4, FADS2, FADS3, FAH, FAM107B, FAM131B, FAM171A1, FAM184A, FAM234A, FAM43A, FANCA, FANCE, FBN2, FBXL3, FBXO17, FBXO21, FBXO34, FBXW5, FCGRT, FGFRL1, FGL2, FLAD1, FLT4, FNDC10, FNTB, FOXC2, FOXD2, FOXL1, FOXRED1, FRAT2, FUCA1, FZD10, FZD2, FZR1, G0S2, G6PC3, GALM, GALNT1, GALNT16, GALT, GAS1, GATA6, GBGT1, GCDH, GCNT1, GCNT4, GEMIN8, GFRA3, GFRA4, GJC3, GLUL, GLYAT, GLYCTK, GNG10, GORAB, GPAA1, GPATCH11, GPD1, GPI, GPR137, GPR146, GPR176, GPR180, GPR37L1, GPR68, GREM1, GRHPR, GRIK3, GRIK4, GRK5, GSC, GSDMB, GSPT2, GYG2, HACD3, HAND2, HDC, HDGFL3, HEPACAM, HERPUD1, HERPUD2, HESX1, HEY2, HGFAC, HHIPL1, HMBS, HMCN2, HMGCL, HMGCLL1, HNF4A, HNRNPA1, HOPX, HOXC4, HOXD10, HPCAL4, HPGD, HPN, HRH4, HS3ST1, HS3ST4, HS3ST6, HSD17B10, HSPA2, HSPA8, HSPB1, HTR2B, HTR4, ID3, IDH3G, IDUA, IFT52, IGF1R, IGSF11, IL17RC, IL17RE, IL18R1, IL27RA, IL7, IMPA2, INF2, INSIG1, IPO13, IRX3, ITGA8, ITGB7, ITPKC, JAM3, JOSD1, JUP, KBTBD12, KCNJ14, KCNK1, KCNK7, KCNK9, KCNQ3, KCNS2, KCTD17, KCTD6, KIAA1755, KIF19, KIF5C, KIFC3, KLC2, KLHDC8B, KLHL25, KLHL4, KLHL7, KLK10, KLK4, KRT19, KRT8, KXD1, LAMB3, LDHA, LDHB, LDHD, LEP, LGALS3BP, LGALS4, LGR5, LHPP, LMF2, LMO3, LMO4, LMTK1, LNP1, LONRF1, LPCAT2, LRP3, LRRC17, LRRFIP1, LSM14A, LTV1, LYPD6, MACROD1, MAG, MAGIX, MAGOHB, MAL2, MAN1A1, MANBA, MAP3K10, MAP3K3, MAPK3, MAPK4, MARCKSL1, MAS1, MBP, MDFI, MDH2, MEAK7, MEIS3, MERTK, MGLL, MGST3, MIEF2, MLIP, MLXIPL, MMP15, MMP28, MORC3, MPC2, MPDU1, MPLKIP, MPP7, MPST, MPZ, MRAS, MROH1, MRPL37, MSH5, MSH6, MSRB1, MSRB2, MST1, MST1R, MT3, MVK, MXD4, MYH14, MYNN, MYO1D, MYOCD, NADK, NCMAP, NDRG2, NDUFAF1, NDUFS7, NDUFV2, NEGR1, NFKB1, NFU1, NINJ2, NIPSNAP1, NISCH, NKAIN2, NKD2, NLGN4X, NME4, NME9, NMT1, NOP10, NOX5, NOXO1, NPFF, NPM1, NPRL3, NPY5R, NR2F6, NSG1, NSMF, NT5E, NTF3, NTM, NTSR2, NUP54, NUTM1, OAZ2, OAZ3, OCIAD2, OLFML2A, OPLAH, OPRL1, ORC4, ORC6, ORMDL1, ORMDL3, OSBPL3, PANX2, PARD6G, PBLD, PC, PCBD1, PCK2, PCNT, PDCD4, PDE4B, PDXP, PDZK1IP1, PELI2, PEMT, PEX16, PEX26, PFKFB1, PGD, PGM5, PHF7, PHYH, PHYHD1, PI4KA, PIBF1, PID1, PIDD1, PINK1, PKHD1L1, PLA2G15, PLEKHA7, PLIN5, PLP1, PLXND1, PMM1, PNPLA2, POLD3, POLDIP2, POLR3K, POMT1, POU3F2, PPARG, PPDPF, PPIA, PPM1N, PPP1CB, PPP1R12A, PPP1R1A, PPP1R1B, PPP1R36, PRKCZ, PROSER3, PRPF38A, PRRG4, PSAP, PSPH, PTCH2, PTGES3, PTP4A2, PTPRS, PTPRT, PTPRU, PUS7L, PXDN, PYCR3, PYROXD2, QPCTL, RAB11FIP4, RAB1B, RAB27B, RAB3B, RAB3C, RAB9B, RAC3, RAP1A, RASSF10, RBM38, RBP4, REC114, RECK, RECQL5, RELN, RET, RETREG1, RFC3, RFNG, RGS22, RHBDL1, RHOU, RNASET2, RNF157, RNF169, RNF182, RNF2, RNPEPL1, ROBO2, RPF2, RRAS2, RTL8C, RUNX3, RXRG, S100A11, S100B, S1PR3, SALL2, SAMD11, SAMD14, SBSPON, SCAF8, SCAMP3, SCD5, SCN3A, SCN3B, SCNN1D, SCPEP1, SCRG1, SCUBE2, SDHA, SDHB, SEC31B, SEC61A1, SELENOF, SEMA3A, SEMA4A, SEMA4D, SEPTIN5, SERHL2, SERINC2, SFRP1, SGCE, SH3D19, SH3GL1, SH3PXD2B, SHC3, SHISA2, SHKBP1, SIM1, SIRT2, SKA2, SLC13A4, SLC16A5, SLC1A5, SLC25A1, SLC25A19, SLC25A30, SLC25A34, SLC25A39, SLC26A2, SLC26A5, SLC28A1, SLC2A4RG, SLC32A1, SLC35G2, SLC39A6, SLC43A3, SLC48A1, SLC75A1, SLC7A10, SLC7A2, SLC8A1, SLC8B1, SLC9A8, SMAD9, SMIM19, SMIM3, SMOC1, SMOC2, SNAP23, SNCA, SNRNP40, SNURF, SOCS4, SORBS2, SORCS1, SORD, SOX10, SOX6, SOX8, SOX9, SP4, SPAG8, SPATA20, SPIRE1, SPSB4, SQLE, SRSF6, SS18, SSB, SSR1, STAC2, STAT4, STBD1, STK26, STK32A, STK40, STOML1, STRIP1, STYXL1, SUGP2, SULF2, SUSD4, SUV39H1, SYT17, SYT9, SYVN1, TAF13, TAF6, TAFA5, TAGAP, TAGLN, TBC1D1, TBC1D20, TCEA3, TCF21, TDRKH, TECR, TES, TESK1, TFB2M, TFPI, TGFBR2, TGFBR3, THRA, TINAGL1, TKFC, TKT, TLCD3B, TLDC2, TLL1, TM6SF1, TM7SF2, TMCC1, TMCO4, TMED3, TMEM120A, TMEM150A, TMEM17, TMEM178A, TMEM200C, TMEM47, TMEM86A, TMOD1, TNC, TNK1, TOLLIP, TOPORS, TOX, TOX2, TOX3, TP73, TRAPPC1, TRARG1, TRIM38, TRIM41, TRPT1, TSACC, TSKS, TSSK6, TST, TTC27, TTC9, TTC9B, TUBB4A, TUBGCP2, TXNDC16, UBA6, ULK1, UPK1B, UROS, USF2, USP40, VAV2, VPS37C, VPS50, VSIG10, VSTM2B, VSTM4, VWA5A, WBP2, WDR77, WDR86, WDR93, WDR97, WFDC3, WFS1, XG, YBX2, YIPF2, ZBTB24, ZC3H10, ZCCHC3, ZDHHC13, ZFHX4, ZFP36L1, ZFP37, ZGRF1, ZMYND15, ZNF143, ZNF146, ZNF41, ZNF511, ZNF536, ZNF629, ZNFX1
Column: 42003_2023_4523_MOESM3_ESM.xlsx-D30-Unnamed_4
Caption: Across all 250 adipose tissue samples, a total of **1**  Supplementary Data 1-45

Genes (497): ABCA6, ABCA7, ABHD5, ABHD6, ACACA, ACADL, ACBD5, ACO1, ACSL1, ACSM3, ACSS1, ACSS2, ADAM11, ADAM12, ADAMTS16, ADAMTS17, ADAP1, ADGRA3, ADHFE1, AGFG2, AGMAT, AIFM1, AK3, AK4, AKAP4, AKNA, ALDH5A1, ALG9, AMACR, AMDHD1, ANGPT4, ANK2, ANKEF1, ANO8, APMAP, APOH, APOOL, APPBP2, AREL1, ARHGEF37, ARHGEF6, ASAP3, ASB5, ASPH, ATF7IP2, ATG4A, ATOSA, ATPAF1, ATXN2, AUH, B4GALT4, BAMBI, BATF3, BCAS4, BCL9L, BCO1, BORCS6, BRD3OS, BRI3BP, BSCL2, BTF3, BUD13, C2CD4D, CA12, CALB1, CALML6, CCDC32, CCDC33, CCDC59, CCDC69, CCDC85C, CCDC9, CCDC9B, CCL26, CCL28, CCR10, CD200, CD34, CD59, CDH13, CDHR1, CDKN2C, CDNF, CETN2, CFAP161, CFB, CHP1, CHPT1, CHST7, CLCN4, CLEC17A, CLIC1, CLPB, CLTA, CMSS1, CNRIP1, COIL, COL3A1, COL5A1, COQ9, COX15, COXFA4L2, CPNE5, CRAT, CRHR2, CS, CTBS, CWC15, CXADR, CXXC5, CYLC1, CYP2D6, CYRIA, DARS2, DAXX, DBF4B, DBT, DCAKD, DCBLD1, DDHD1, DECR1, DENND2A, DEUP1, DGAT2, DHDH, DLAT, DLK2, DNA2, DNAH1, DNAJB1, DOK4, DOLPP1, DOT1L, DUSP12, DUSP16, DUSP26, DYNC1H1, DYNC2LI1, E2F4, ECHS1, ECSCR, EEF1B2, EFNA1, EFTUD2, EGLN3, EIF2S3, EIF3E, EIF3F, ELOVL6, EMC3, EML2, EMP2, ENHO, ENO2, ENOX1, ENPEP, ERGIC3, ERI2, ERICH6B, ETFDH, EXOC1L, EXTL3, FAM110D, FAM151B, FAM81A, FASN, FBRSL1, FBXO24, FBXW7, FDFT1, FFAR4, FGF1, FHL2, FKBP14, FLRT1, FUNDC2, FXYD6, GABRA3, GABRB2, GART, GASK1A, GBF1, GBX1, GCAT, GDF5, GLDC, GMNN, GNL1, GOSR1, GOT2, GPAM, GPAT3, GPC2, GPCPD1, GPHN, GPM6B, GPR25, GPT2, GPX3, GPX8, GRID2IP, GRIN2A, GSK3B, GSN, GYS1, HACD2, HACD4, HACL1, HDAC8, HECW1, HEXIM1, HHATL, HIBCH, HJURP, HK2, HLCS, HMGB2, HOMER1, HPRT1, HRH3, HSD11B2, HSD17B12, HSPA9, HSPB8, HSPG2, IARS2, IDH1, IL23A, INA, INAFM2, IRAK4, IRX5, ITGA6, ITGA7, ITGAE, ITIH4, IVD, KAT5, KCNC4, KCNK5, KCNN2, KCTD1, KCTD16, KLB, KLF5, KLHL31, KNG1, KY, L2HGDH, LACTB2, LAMA4, LARGE1, LARGE2, LARS2, LGALS12, LGI1, LIAS, LPL, LRP4, LRRC20, LTBP3, LYRM2, LYRM7, LYSMD4, MAFK, MAP3K9, MARCHF9, MASP1, MBNL3, MBOAT1, MCCC1, MDGA1, ME1, MED21, MED30, MGP, MID1IP1, MIF4GD, MLEC, MMD, MME, MMUT, MOB3C, MPC1, MPV17L, MRO, MROH2B, MUC20, MUSTN1, MYO5B, MYORG, NAP1L1, NCOA4, NDRG1, NDUFS1, NECTIN2, NFASC, NFIA, NFIC, NFS1, NIF3L1, NIT1, NNAT, NPC1, NT5C2, NTAQ1, NUP188, OGDH, OLFM1, OLFML1, OSTM1, OTOF, OXSM, P4HA3, PAFAH1B3, PAFAH2, PALD1, PALM, PAMR1, PCK1, PCYOX1, PCYT1B, PDHX, PDXK, PEX3, PFKFB4, PGAM1, PGC, PHGDH, PHLDA3, PHLDB3, PITPNM2, PLCD4, PLEKHA4, PLEKHA6, PLEKHA8, PM20D1, PNPLA3, PNPO, POLN, POLR1H, POLR3B, PPIF, PPM1H, PPP1R18, PPP2R5A, PPP2R5C, PPT1, PRDX3, PRKAR2B, PROCR, PRR5, PRRT4, PSAT1, PSMD5, PSME1, PSTPIP2, PTGES, PTHLH, PTPN4, PYCR2, RAB34, RAB5A, RAD54B, RADIL, RALGAPA2, RAVER2, RBM19, RDH8, RELA, REN, RFC4, RFX2, RILPL2, RNF123, RNF128, RNF152, RNFT2, RPL15, RPRML, RPS6KA2, RTN3, RTN4, S100A1, S100A13, SACK1A, SBK1, SC5D, SCTR, SDE2, SDF2, SEC11A, SEC14L3, SEC14L5, SERPINH1, SFXN5, SGK2, SH3TC1, SHANK1, SHC2, SHF, SIGLEC1, SLC12A3, SLC16A1, SLC16A7, SLC18A1, SLC20A2, SLC24A3, SLC25A13, SLC25A16, SLC25A22, SLC25A33, SLC25A35, SLC26A8, SLC2A4, SLC35E4, SLC36A2, SLC36A3, SLC37A1, SLC47A1, SLC4A5, SLC5A3, SMTNL2, SNTB1, SNX17, SORL1, SORT1, SPATA6L, SPRY3, SPRYD3, SRD5A3, SREBF1, SRI, SSC4D, STRBP, SUMO2, TADA2A, TARS3, TBX1, TBX15, TCAIM, TCEAL1, TCEAL4, TEAD2, TECPR2, TENM4, TET1, TFDP2, THEM4, THRSP, TIPE3, TMC1, TMEM106C, TMEM143, TMEM182, TMEM201, TMEM218, TMEM266, TMEM35B, TMEM52, TMLHE, TPCN1, TPP1, TRIM31, TRIM68, TRO, TSPAN18, TSPAN5, TTF1, TUBA8, TULP3, TWF2, TXLNB, TYSND1, UBE2B, UNC5A, USP10, UTP14A, VDAC1, VEGFC, VLDLR, WNT11, WNT2B, WNT9A, WWTR1, XPNPEP2, XRCC5, YWHAG, ZCCHC17, ZCCHC7, ZDHHC14, ZNF277, ZNF703, ZNF790, ZNF853, ZP3, ZPBP
Column: 42003_2023_4523_MOESM3_ESM.xlsx-D30-Unnamed_5
Caption: Across all 250 adipose tissue samples, a total of **1**  Supplementary Data 1-45

Genes (102): ACTA1, ACTN2, ACTN3, ADGRB1, AKAP6, ALPK2, ANKRD23, ART3, ASB16, ASB4, ATP1A2, ATP1B4, ATP2A1, CA14, CA3, CACNA1S, CACNG1, CAMK2A, CAMK2B, CAND2, CASQ1, CASQ2, CAVIN4, CEP85, CLCNKA, CORO6, CSRP3, DHRS7C, DOK7, EEF1A2, EYA4, FABP3, FAM151A, FHIP1A, GMPR, HOXD1, HRC, HSPB7, ITGB1BP2, JPH1, KCNJ11, KCNJ12, KLHL30, KLHL40, KLHL41, LDB3, LRRC2, MB, METTL21C, MYBPC1, MYBPC2, MYF6, MYL11, MYL6B, MYLK2, MYO18B, MYOM1, MYOM2, MYOM3, MYOZ2, MYPN, NEURL1, NMRK2, NRAP, OBSCN, PEBP4, PERM1, PFKM, PITX2, PKIA, PPP1R27, PTP4A3, PYGM, RBM20, RBM24, RPL3L, RYR1, SGCG, SLN, SMPX, SMTNL1, SRPK3, STAC3, SYNPO2L, SYPL2, TCAP, TMEM38A, TNNC2, TNNI1, TNNI2, TNNT1, TNNT3, TPM3, TRDN, TRIM55, TTN, TUBA4A, UNC93A, USP13, WNK2, XIRP1, YIPF7
Column: 42003_2023_4523_MOESM3_ESM.xlsx-D30-Unnamed_6
Caption: Across all 250 adipose tissue samples, a total of **1**  Supplementary Data 1-45

Genes (121): ABCC10, ACAP3, ACTR2, ACVRL1, ADCY4, ALS2CL, AMT, ARAP3, ARGLU1, ARHGEF15, ATAT1, BBS1, BICDL1, BRSK2, BTNL9, CATSPERZ, CCDC30, CCNL2, CDC42EP1, CDK3, CIMAP1A, CLIP3, CNKSR1, COL11A2, CPT1C, CSPP1, D2HGDH, DGKD, DGKZ, DLX4, DNAJC3, DOCK6, DUSP22, EBI3, EIF2D, EME2, ESAM, FAM221B, GCGR, GDPD3, GNB3, GOLM1, GUCA1A, HID1, HOXA1, HOXB5, HOXB6, HTRA2, IKBIP, JAG2, JAM2, KIF7, KIFC2, KLHL17, LAS1L, LENG8, MAN2C1, MCM6, MKRN2OS, MKS1, MNMIP1, MPPE1, MTHFSD, NEURL4, NTN3, OBSL1, OSBPL7, P4HB, PIGW, PPP1R2, PRAG1, PRKAR1B, PRPF40B, PRRT3, PRSS53, REC8, REELD1, RGP1, ROM1, RPS6KL1, RUNDC3B, SCAF1, SCRIB, SGSM2, SIRT3, SLC25A37, SLC27A5, SMPD4, SOX13, SPEF1, SRSF4, ST6GALNAC2, STXBP1, SWT1, TAOK2, TEP1, TEX22, TGFBR3L, TMEM120B, TMEM138, TMEM163, TMEM175, TMEM44, TMEM8B, TMIE, TNFRSF4, TNS2, TP53I11, TSC2, TTLL3, TWF1, UBE2E3, UCHL5, ULK3, VPS26A, VSIG2, WDR90, WIPF1, YY1AP1, ZNF34, ZNF467
Column: 42003_2023_4523_MOESM3_ESM.xlsx-D30-Unnamed_8
Caption: Across all 250 adipose tissue samples, a total of **1**  Supplementary Data 1-45

Genes (109): ARHGAP11A, ASF1B, ASPM, ASRGL1, AURKA, AURKB, BIRC5, BRCA1, BUB1, BUB1B, C1QTNF6, CCNA2, CCNB1, CCNB2, CCNF, CDC20, CDC25A, CDC6, CDCA2, CDCA3, CDCA5, CDCA8, CDK1, CDKN3, CENPA, CENPE, CENPF, CENPL, CENPN, CENPT, CENPW, CEP55, CIT, CKAP2, CKS2, CLSPN, CRABP2, DEPDC1, DIAPH3, DLGAP5, E2F1, E2F2, E2F7, E2F8, ECT2, ETV4, FAM78A, FANCD2, FOXM1, GRIA3, HMMR, INCENP, IQGAP3, KIF11, KIF14, KIF15, KIF18B, KIF20A, KIF22, KIF2C, KIF4A, KIFC1, KNL1, LCTL, LMNB1, LPCAT1, MELK, MIS18BP1, MKI67, MPC1L, NCAPG, NCAPG2, NDC80, NEIL3, NEK2, NRM, NUF2, ORC1, PCLAF, PIMREG, PRC1, PRR11, RACGAP1, RAD51, RECQL4, REEP4, RRM2, SGO1, SHCBP1, SKA1, SKA3, SLC17A9, SPAG5, SPC24, ST6GALNAC4, SYT12, TAC1, TBC1D2, TCF19, TK1, TMEM119, TMEM179, TOP2A, TROAP, TTK, TYMS, UBE2C, UHRF1, VAT1L
Column: 42003_2023_4523_MOESM3_ESM.xlsx-D30-Unnamed_9
Caption: Across all 250 adipose tissue samples, a total of **1**  Supplementary Data 1-45

Genes (283): ABCA2, ABCA4, ABCB11, ACKR3, ACKR4, ADAMTSL2, ADAMTSL4, ADAMTSL5, ADGRD1, ADGRG2, AEBP1, AIF1, AIF1L, ALOX5, ALOX5AP, ANGPTL5, AOC1, APOBR, ARAP1, ARF6, ARL4D, ASB9, ATP2A3, AXL, BMP7, BPI, BTG1, C1QC, C1QTNF2, C1QTNF3, C1QTNF7, C2, CABYR, CALHM2, CALHM3, CALHM5, CAPN5, CARD14, CCDC152, CCDC3, CCDC88B, CCL24, CD276, CD37, CD55, CD80, CD99, CERS4, CFP, CHP2, CHST10, CHST8, CLDN11, CMKLR2, CMTM3, COL14A1, COL16A1, COLEC12, CORO1A, COTL1, CPA3, CRLF1, CSF1R, CTHRC1, CTSK, CYB561, DACT2, DAGLA, DBN1, DCN, DEF6, DENND1C, DKK3, DNM1, DOK1, DPYSL2, DRC10, DSG2, ECM1, EFEMP1, EFEMP2, ELN, EMILIN2, ENPP5, EPB41L3, EPDR1, EVC, F13A1, FAM124A, FAM180A, FAM180B, FBLN1, FBLN7, FCER1A, FCGR2B, FCGR3A, FCHSD1, FGD2, FGF9, FHDC1, FHOD3, FIBIN, FLRT2, FMOD, FNDC1, FOLR2, FOXO1, GAL3ST4, GALNT12, GAS7, GATA5, GCSAML, GLIS2, GMFG, GPNMB, GPR34, GPRC5A, GRHL1, HHIP, HOMER3, HPS6, HRH1, HS3ST2, HS6ST2, HSD3B7, HTR1B, HTRA1, HTRA3, IGFBP6, IL18, IL24, IL34, INSIG2, ISLR, ITGA10, ITGA11, ITGB4, JAML, JDP2, KANK2, KAZALD1, KBTBD11, KCNA6, LAT2, LHFPL6, LIPC, LMX1A, LOXL1, LRRC25, LST1, LTB4R2, LTBP1, LTC4S, LVRN, LY6E, LY86, LY96, LYVE1, MAP4K1, MATK, MCM4, MCUB, MFAP5, MMRN1, MRC2, MSLN, MXRA7, MXRA8, MYO1G, MYOC, NCF4, NGEF, OCA2, OGFR, OLFML3, OSBPL5, OSCAR, OSR2, P2RX1, P2RY13, PARVG, PCOLCE2, PDGFC, PDPN, PEPD, PERP, PFKP, PGBD1, PHETA1, PHETA2, PHKA2, PI16, PKM, PLA2G7, PLAT, PLD4, PLTP, PLXDC2, PMP22, POPDC3, POU2F2, PPL, PRELP, PRIMA1, PROKR2, PROS1, PSTPIP1, PTGFRN, PTGIS, PTGR2, PTGS1, PTPN7, QSOX1, RAB11FIP5, RAB15, RAB38, RAB3IL1, RAB44, RAMP1, RASGRP4, RETN, RGS10, RGS4, RGS7, RNASE6, RPRM, SCARA3, SCARA5, SCG5, SEMA3D, SERP2, SERPINF2, SFRP4, SFXN3, SLAMF9, SLC38A5, SLC45A3, SLC6A7, SLC7A7, SLC8A3, SLIT3, SMKR1, SMPD3, SPINT2, SRGAP3, SRPX2, ST6GALNAC6, STC2, STING1, STK17A, TACSTD2, TAGLN2, TBXA2R, TCEAL7, TGFB3, TGFBI, TH, THBS3, THY1, TIMD4, TIPE2, TMEM255A, TMEM35A, TMEM59L, TMEM63C, TNFRSF19, TNXB, TPBG, TPSB2, TPST1, TSPAN2, TSPYL5, UNC119, VASN, VIT, VPS26C, VWCE, WNT10B, WNT2, WNT4, YPEL4, ZNF296, ZNF521
Column: 42003_2023_4523_MOESM3_ESM.xlsx-D30-Unnamed_10
Caption: Across all 250 adipose tissue samples, a total of **1**  Supplementary Data 1-45

Genes (244): ACHE, ACP7, ACRBP, ADA2, ADAM8, ADCY7, ADORA3, AKR1C3, APBB1IP, ARHGAP15, ARHGAP30, ARHGAP4, ARHGAP45, ARHGAP9, ARL4C, ARRB2, ASAH1, ATP6V0D2, BANK1, BASP1, BCL2L15, BHLHA15, BIN2, BLNK, BTK, C1QA, C3AR1, C5AR1, C5AR2, CAPG, CCR5, CD1E, CD200R1, CD300A, CD300E, CD300LB, CD53, CD68, CD83, CD84, CD86, CDC25B, CFAP206, CLEC2L, CLEC4A, CLEC4D, CLEC5A, CLEC7A, CMKLR1, CR2, CREB3L3, CRLF2, CTLA4, CTSC, CTSL, CTSS, CXCR4, CYBB, CYTH1, CYTH4, DAGLB, DDC, DHRS9, DISP1, DMBT1, DNAI3, DOCK2, DOCK8, DOK2, DUSP2, EFHD2, EVI2A, EVI2B, FCER1G, FCGR1A, FCRL5, FERMT3, FMN1, FMNL1, FOLR3, FYB1, GALNT6, GDPD1, GM2A, GMIP, GPBAR1, GRIN2D, GRN, HCK, HCLS1, HEPH, HEXB, HK3, HSDL1, HTRA4, IFI30, IGSF6, IKZF1, IL10, IL10RA, IL1RN, IL2RG, IQGAP2, IRF5, ITGAX, ITGB2, KCNAB2, KCNK13, KCNN4, KCTD12, KIF21B, KYNU, LAIR1, LAPTM5, LCP1, LGMN, LIMK1, LIPA, LPAR2, LPXN, LRRC36, LXN, LYL1, LYZ, MAFB, MARCHF1, MCEMP1, MCM5, MCOLN3, MICAL3, MILR1, MLH3, MMP9, MPEG1, MPO, MREG, MS4A7, MS4A8, MSR1, MYCL, MYO1F, NALF2, NCF1, NCF2, NCKAP1L, NFAM1, NIBAN2, NLRP1, NPL, NRROS, OTOGL, P2RY12, PADI2, PADI4, PAQR8, PAX2, PAX8, PBX4, PIK3AP1, PIK3CD, PIK3R5, PILRA, PLCB2, PLEK, PLEKHD1, PLXNC1, PRKAG3, PRKCB, PRKCD, PSD4, PTPN6, PTPRC, RAB39A, RAC2, RALGPS2, RARRES1, RASSF2, RASSF4, RASSF5, RGS14, RGS20, RIN2, RPS6KA1, S1PR2, SASH3, SCAMP5, SCIMP, SCIN, SDS, SELPLG, SH2D1B, SH2D6, SHTN1, SIGLEC15, SIRPA, SIRPB2, SLA, SLAMF7, SLC13A3, SLC15A3, SLC22A15, SLC31A2, SLC37A2, SLC44A3, SLC46A1, SMPDL3A, SNX30, SPI1, SPP1, SRGN, ST14, ST3GAL5, STAR, SYK, TBXAS1, THEMIS2, TIAM1, TLR1, TLR2, TLR8, TMEM106A, TMEM150B, TMEM156, TNFRSF1B, TNFSF18, TNFSF8, TPD52L1, TREM2, TRIM63, TYROBP, UBE2QL1, UIMC1, VAV1, VNN2, VSIG4, WAS, WDFY4, WWC1, YBX3, ZC3H12D, ZFAND5, ZMAT1, ZNF385B, ZNF710
Column: 42003_2023_4523_MOESM3_ESM.xlsx-D30-Unnamed_11
Caption: Across all 250 adipose tissue samples, a total of **1**  Supplementary Data 1-45

Genes (191): ABCF2, ACOT7, ACR, AEN, ALDH6A1, AMHR2, AMPD2, ARL14EPL, ATN1, BACE1, BATF, BCL2L1, BDNF, BHLHE41, BRIX1, BYSL, CABCOCO1, CACYBP, CAPS2, CCDC174, CCN5, CCNJL, CCT5, CDC14B, CHAC1, COLQ, COQ10B, CTPS1, CUL7, DCAF8, DDX39A, DDX47, DDX54, DDX56, DKC1, DNAI7, DNASE1, DRG1, DYNC1I1, EEF1E1, EIF2S1, EIF4A1, EIF4EBP2, ELP6, ENOSF1, EVA1C, EVL, EZH2, FBXO5, FECH, FGF11, FNDC5, FRS3, FZD8, G6PC1, GADD45B, GAR1, GDAP1L1, GNL2, GNL3, GORASP1, GRAMD1A, GRID2, GRWD1, GTF2H1, GTPBP4, HAUS3, HES7, HOXA9, HOXD8, HPCAL1, HSD17B7, HSPBP1, IFT122, IMP4, IPPK, IQCF1, ITGA5, JMJD6, KIAA1958, KIF25, KPNA4, LOXL4, LPIN3, LRR1, LTBR, MAP2K3, METTL1, MIX23, MPHOSPH10, MRM3, MRPS30, MSX1, MTERF3, MVB12B, MYBBP1A, NAT10, NEDD4L, NEU1, NFX1, NIFK, NOB1, NOC4L, NOL6, NOP14, NOP2, NOP56, NOP58, NR2C2AP, NSRP1, NT5C3B, NUP85, PDCD11, PES1, PGM1, PHF5A, PINX1, PLPP6, POGLUT2, POLR1C, POLR1F, POLR1G, POLR2D, POLR3D, POP1, PP2D1, PPM1K, PRMT5, PTCD3, PTER, PTPN2, PUM3, PWP2, PXT1, RAB43, RANGAP1, RBBP9, RFFL, RIIAD1, RIOK2, RIOX2, RMP64, RPF1, RPL7L1, RRP12, RRP1B, RRP7A, RRP9, RRS1, RUVBL2, SAE1, SDC4, SIRAL2, SIX2, SIX5, SLC10A3, SLC35C1, SLC61A1, SNAPC1, SNPH, SNTA1, SPMIP8, SRPRB, SRSF7, SS18L1, ST3GAL2, TAF9, TCF7, TEAD4, TIMM8A, TM4SF1, TMEM204, TP53RK, TRIM46, TSLIG3A, TTC38, UBN1, UFSP1, WDR4, WDR46, WDR89, YARS1, ZBED1, ZC3H12C, ZMYM3, ZNF410, ZNF446, ZNF512B, ZNF830, ZNHIT6, ZPR1
Column: 42003_2023_4523_MOESM3_ESM.xlsx-D30-Unnamed_12
Caption: Across all 250 adipose tissue samples, a total of **1**  Supplementary Data 1-45

Genes (124): ABLIM2, ADGRG5, AHR, ARAP2, ARL6IP5, B2M, BLK, CCL5, CCR3, CCR8, CD19, CD2, CD244, CD247, CD27, CD300H, CD38, CD3D, CD3E, CD3G, CD4, CD5, CD6, CD7, CD72, CD74, CD79A, CD79B, CD8A, CD8B, CD96, CERKL, CISH, CLEC12A, CRTAM, CRYBA4, CST7, CTSW, CX3CR1, CXCL10, CXCL9, CXCR3, CXCR6, CYFIP2, DTX1, EMB, EOMES, FASLG, FCHO1, GALNTL5, GAPT, GBP6, GIMAP2, GIMAP6, GJD3, GNLY, GPR171, GPR65, GRAP2, GZMA, HCST, ICOS, IDO1, IKZF3, IL12RB2, IL21R, IL2RB, IL7R, ITGAD, ITK, JAK3, JAKMIP1, KCNA3, LAMP3, LCK, LMO2, LY9, MARCO, MDK, NKG7, NPLOC4, NUGGC, NUP210, OC90, PDCD1LG2, PLAC8, PLCXD3, PRF1, PROX1, PSMC3IP, PTPN22, RAB37, RASAL3, RGS18, S1PR4, SAMD3, SEPTIN1, SH2D1A, SH2D2A, SIGLEC11, SIT1, SLA2, SLAMF1, SNX20, SP110, SP140, ST6GALNAC3, SUSD3, TBC1D10C, TBX21, TESC, TESPA1, TMEM14A, TNFRSF13C, TRIM10, TXK, UBAP1L, UBASH3A, VGF, WT1, XCL1, ZNF263, ZNF683, ZSCAN10
Column: 42003_2023_4523_MOESM3_ESM.xlsx-D30-Unnamed_13
Caption: Across all 250 adipose tissue samples, a total of **1**  Supplementary Data 1-45

Genes (719): AATF, ABCC3, ABCC5, ABCG4, ABHD15, ABLIM3, ACBD6, ACKR1, ACLY, ACMSD, ACOT6, ACP1, ACP2, ACSL6, ACTR3B, ADAM21, ADAMTS13, ADCY10, ADGRA1, ADPRS, ADRA1A, ADRB1, AFG2B, AFMID, AGPAT4, AIMP1, AIPL1, AKAP1, AKT2, ALDH1A2, ALG1, ALG5, ALYREF, ANKAR, ANKH, ANKIB1, ANKRD11, ANP32B, AOC2, AP4S1, APEX2, APLN, APOBEC3F, ARC, ARHGEF10L, ARHGEF25, ARID3C, ARID5A, ARL3, ARL4A, ATG2B, ATL2, ATP6V0C, ATP9A, ATP9B, ATXN1, ATXN2L, AVIL, B3GAT2, BCAN, BCL11A, BCL6, BCL7C, BEND5, BEND7, BEST2, BHLHA9, BMAL2, BRPF1, C9orf72, CA9, CACHD1, CACNA2D3, CACNA2D4, CAD, CALML4, CAMKK1, CAMKV, CAMLG, CAMTA2, CBARP, CCDC124, CCDC137, CCDC14, CCDC157, CCDC184, CCDC8, CCDC80, CCDC91, CCL19, CCNG1, CCT3, CCT4, CCT6B, CCT7, CDO1, CEACAM16, CEBPB, CELF1, CENPO, CENPU, CEP57L1, CEP63, CERS6, CHAF1A, CHAT, CHCHD6, CHEK2, CHST1, CIBAR2, CIMAP1B, CLCN3, CLDN10, CLK4, CLOCK, CNPY2, COL15A1, COL22A1, COL27A1, COL4A4, COL5A2, COL6A1, COLGALT1, CPEB2, CRABP1, CRTAC1, CRYM, CSMD2, CTNNBL1, CTSV, CUL4A, DAPK2, DCHS2, DCST1, DDIT3, DDX11, DDX27, DEPTOR, DGKQ, DHCR24, DICER1, DIP2A, DIPK1A, DLG5, DLL4, DLX5, DMC1, DNAAF5, DNAH2, DNAI1, DNAJC7, DNALI1, DNASE1L3, DND1, DNHD1, DNMT3A, DOP1A, DPAGT1, DPCD, DPF3, DRC7, DSN1, DTD1, DUSP3, EBNA1BP2, EBPL, EDEM1, EEF1G, EFCAB6, EFCAB9, EFHC1, EFS, EGFR, EIF1B, EIF3D, EIF3G, EIF3H, EIF3K, EIF3L, EIF3M, EIF4G3, EIF6, ELL, EMC1, EMG1, EMX2, EPB41L5, EQTN, ERICH2, ERLIN2, ERP29, ETAA1, EXD1, EXO1, EXOG, EXOSC1, EXOSC3, EXOSC7, EXOSC8, F2, FADS6, FAM13A, FAM167A, FAM217B, FAM219A, FAM222B, FAM228A, FANCG, FASTKD1, FAT1, FAU, FBL, FBLIM1, FBXL19, FCN3, FHIP1B, FIGNL2, FKBP1B, FKBP7, FLT3LG, FOXP2, FRG1, FSTL3, FUNDC1, FYB2, GABBR2, GADD45GIP1, GAS2L2, GCC2, GCLC, GDF15, GEMIN4, GHSR, GIMAP1, GIPC3, GJA4, GLRX, GMEB1, GOLGA3, GPATCH4, GPR35, GPR63, GRAMD1B, GSC2, GTF2A2, GTF2F1, H6PD, HACD1, HAUS8, HBB, HCFC1, HEBP1, HERC2, HEYL, HILPDA, HIPK2, HIPK4, HMGN1, HMGN2, HOXB7, HSH2D, HSPA1A, HTR6, HTT, IDH3A, IMPDH2, ING2, INHBA, INPP5E, INSYN2A, INTS5, IPO11, IRS2, IRX2, ISG20, ITIH5, KARS1, KATNAL1, KCNC3, KCNG1, KCNG2, KCNH2, KCNH3, KCNH4, KCTD11, KDM5B, KDM5C, KIF1B, KIF1C, KIF23, KIRREL2, KLHL10, KMT2D, LAMB1, LANCL3, LAPTM4B, LAT, LEAP2, LENEP, LEO1, LETMD1, LGI4, LINGO4, LIPI, LLPH, LONRF3, LPIN1, LRMDA, LRRC42, LSM3, LSM5, LSM8, LTB, LTB4R, LYAR, LYPD1, MASP2, MBD6, MBOAT2, MCMDC2, MED18, METTL5, MFAP4, MIGA2, MIMS2, MORN4, MPZL1, MRGPRF, MRPL30, MRPL9, MRPS33, MS4A10, MSANTD2, MTHFR, MUC6, MYL3, MYLK3, MYO19, MZT1, NACA, NANOS3, NAT9, NBDY, NFKBIE, NGDN, NID2, NLGN1, NLRX1, NOP53, NOTCH4, NPC2, NPR2, NRARP, NRBP1, NRN1, NRP1, NSD2, NSMCE1, NSUN3, NSUN6, NSUN7, NUCB2, NUDC, NUDT13, NUP37, NUPR1, NXPH4, OARD1, OGT, OLFM2, ORAI1, OSR1, OTOG, OXER1, OXT, P2RY1, P2RY6, PABPC1, PACSIN1, PADI3, PAN2, PASK, PBDC1, PBX3, PCDH7, PDE6A, PDE8B, PDIA5, PDLIM2, PDZD2, PEAK1, PER3, PFDN1, PFDN5, PFKFB3, PGBD5, PHACTR3, PHLPP1, PHOSPHO2, PIEZO1, PIGBOS1, PIGO, PIGT, PIGV, PIK3CB, PIM2, PIN1, PIWIL2, PJA1, PKIG, PKMYT1, PKP2, PLAAT5, PLAC9, PLBD1, PLEKHG4, PLIN1, PLK1, PLPBP, PLPPR2, PLXNA1, PNLDC1, PNPLA4, POLR2K, POLR2M, PPA2, PPARD, PPIH, PPP1R14A, PPP2R2C, PRCP, PRDX4, PROX2, PRPF39, PRXL2B, PSD2, PSMA1, PSMB8, PSMB9, PSME2, PSMG4, PTN, PTPN21, PTPRM, PTPRR, PVRIG, RAB13, RAB32, RACK1, RAD51B, RAMP3, RAN, RAPGEF1, RARS1, RAX, RBM4B, RBM8A, RCSD1, RDH10, RERE, RGMA, RGMB, RHBDD2, RHOF, RMC1, RNASEH2B, RNF121, RNF223, RPL10, RPL10A, RPL11, RPL12, RPL13, RPL13A, RPL14, RPL18, RPL18A, RPL19, RPL21, RPL22, RPL22L1, RPL23A, RPL24, RPL26, RPL27, RPL27A, RPL28, RPL29, RPL3, RPL30, RPL31, RPL32, RPL35, RPL35A, RPL36A, RPL36AL, RPL37, RPL4, RPL5, RPL6, RPL7, RPL7A, RPL8, RPL9, RPLP0, RPP25, RPS10, RPS11, RPS12, RPS13, RPS14, RPS15, RPS15A, RPS16, RPS17, RPS18, RPS19, RPS2, RPS20, RPS21, RPS23, RPS24, RPS25, RPS27, RPS27A, RPS3, RPS3A, RPS4X, RPS5, RPS6, RPS6KA6, RPS7, RPS8, RPS9, RPSA, RREB1, RSPH10B, RSPH6A, RSRP1, RUSC1, RWDD1, S100A14, S100A2, S100A3, SAC3D1, SACK1H, SARNP, SATB1, SATB2, SCARF1, SCMH1, SCN11A, SEC16A, SEC61A2, SEC61G, SELENBP1, SELENOK, SELENOM, SELENOP, SEMA5B, SEPTIN9, SERPINB1, SERPINB5, SERPINC1, SERPIND1, SETD9, SEZ6L2, SF3A3, SFR1, SFXN1, SGPL1, SH3YL1, SHANK3, SHISA8, SIK2, SKAP1, SLC10A4, SLC25A11, SLC25A41, SLC25A6, SLC26A7, SLC2A12, SLC38A3, SLC39A9, SLC40A1, SLC41A3, SLC45A2, SLC46A3, SLC5A6, SLCO1C1, SLPI, SLX4, SMAGP, SMPDL3B, SMS, SMURF1, SNRNP27, SNRPB2, SNRPD2, SNRPD3, SNRPE, SNRPF, SNU13, SORBS1, SOX4, SPDYA, SPRY2, SPRY4, SRPRA, SRSF5, SRSF9, SRXN1, SS18L2, SSR2, ST3GAL4, STARD3, STC1, STK16, STX16, SUN1, SUOX, SVBP, SYCP2, SYCP3, SYNGAP1, SYNGR1, SZT2, TAF2, TARBP1, TAS1R1, TAS1R3, TATDN1, TCEAL8, TCF7L1, TECPR1, TENT5B, TERB1, TEX30, TFAP2B, THAP11, THEM6, THNSL2, THOC7, TICRR, TIMM10B, TJAP1, TLN1, TM4SF5, TM9SF4, TMEM131, TMEM158, TMEM240, TNFRSF21, TOMM20, TOR3A, TPMT, TPPP, TPT1, TRAF3IP3, TRAPPC8, TRIM17, TRIM37, TRPM5, TRRAP, TSPAN13, TSPYL2, TSR2, TTC21A, TTC7B, TTLL6, TTR, TXNDC17, UBA52, UBE2H, UBE4A, UBP1, UFSP2, UGP2, UNC5D, UPF1, UQCRH, USP21, USP3, USP36, UXT, VAMP5, VBP1, VIPR1, VPS52, VSIG10L, VTI1B, VWA8, WDR38, WDR64, WIPF3, WIZ, WNK4, WNT6, XAF1, XKR5, YY2, ZBED5, ZBTB42, ZIM3, ZMYND12, ZMYND8, ZNF174, ZNF23, ZNF268, ZNF394, ZNF423, ZNF461, ZNF470, ZNF513, ZNF605, ZNF618, ZNF672, ZNF875, ZSCAN16
Column: 42003_2023_4523_MOESM3_ESM.xlsx-D30-Unnamed_14
Caption: Across all 250 adipose tissue samples, a total of **1**  Supplementary Data 1-45

Genes (221): AADACL3, ABCC10, ABCD1, ABCF3, ABHD16B, ACSL3, AK3, ALDH1A2, ALG3, ALX4, ANAPC5, ANO9, AR, ARFRP1, ARHGAP15, ARHGAP26, ARHGEF11, ARL8A, ARL8B, ARMC7, ASTN1, ATL3, ATP5ME, B4GALNT4, BCAP31, BHLHE40, BMP2, CAMK2N2, CAMKK2, CCDC91, CCNQ, CCR7, CDH1, CEACAM16, CEACAM19, CEACAM20, CEP20, CHRD, CHRNA4, CHST7, CIBAR2, CLCA4, CLCN2, CPLX1, CRADD, CXCL17, CXCL6, CXCL8, CYBB, CYREN, DDI1, DDX18, DLK2, DMRTB1, DNAJC5, DSCC1, DUSP9, DYNLT1, EDA2R, EEF1A2, EFNB1, EIF4G1, ENPP2, ETV3, ETV3L, EXT2, EZR, FAM131A, FNDC11, FREM3, GAK, GGA3, GJB1, GLIS1, GMEB2, GPR37L1, GRIPAP1, GTF2A1, HAS3, HMGA2, HOXC10, HOXC11, HOXC4, HOXC5, HOXC6, HOXC8, HOXC9, IDH3G, IFITM5, IGFBP3, IGFBP4, IGSF23, IL2RG, INSIG2, IPO9, ITPR1, JADE3, JAK2, JPT1, KCND1, KCNE4, KCNK2, KCNQ2, KDM2B, KIAA0513, KYNU, LGALS12, LGR6, LIME1, LKAAEAR1, LMX1A, LRFN4, LRRC73, MED12, MSRB3, MYH11, NAV1, NDC1, NDE1, NDUFB11, NF1, NLGN3, NLRP6, NPBWR2, NR3C1, NRIP1, NRK, NT5C, NUP85, OLIG3, OPHN1, OPRL1, OTUD5, OXSR1, PAPPA2, PBX1, PC, PCGF3, PCSK1N, PDE6B, PDGFD, PEX2, PGGHG, PIM2, PKP3, PLAAT3, PLAAT5, PLXNB3, PNCK, POLR2H, POLR2M, PPBP, PPCDC, PPDPF, PQBP1, PRDX6, PSMD2, PTDSS2, PTK6, PTPN7, PVR, QTMAN, RCE1, RCL1, RGN, RGS19, RNF34, RPP25, RSPH3, RTEL1, RXRG, SCAMP5, SERPINA7, SH3GLB1, SHISA4, SIGIRR, SLC16A5, SLC22A13, SLC2A4RG, SLC35A2, SLC49A3, SLC6A8, SLC9A7, SOCS2, SOX18, SPTBN2, SRMS, SRPK3, STARD8, STMN3, STON2, SUMO2, SVIL, SYTL3, TAF1, TAF2, TANGO6, TBXT, TCEA2, THPO, TIMM17B, TJAP1, TMEM140, TMEM74, TNFAIP3, TNFRSF6B, TNS4, TOP2A, TPD52L2, TRIM5, TSHR, UBE2T, USP7, VEGFA, VWA5B2, WSB1, XK, YIPF6, ZBTB46, ZGPAT, ZNF180
Column: 42003_2023_4523_MOESM3_ESM.xlsx-D43-Unnamed_3
Caption: Across all 250 adipose tissue samples, a total of **1**  Supplementary Data 1-45

Paper: PMC9908986 (part 13 of 13)
